Paper: PMC9756843
Source: Rummagene, which extracts columns of genes from supplementary tables. Genes are given as human symbols even where the study used another organism, and not in the table's order.

Column: Table_4.csv--DETFs
Caption: We matched TFs with DEGs and obtained 348 DETFs ( Figures 2C, E ; **Supplementary Table 4**)  The differential expression analysis of TFs  Click here for additional data file
Genes (348): ADNP, ADNP2, AEBP2, APOBEC3B, ARID1B, ARRB1, ASCL2, ATF6, ATM, AUTS2, BACH2, BAHD1, BANP, BATF, BBX, BCAT1, BCL11A, BCL11B, BCL3, BCL6, BCLAF1, BCOR, BDP1, BHLHE40, BMI1, BPTF, BRD1, BRD3, BRD7, BRF2, BTAF1, CASP8AP2, CBFA2T2, CBFA2T3, CBX1, CBX6, CBX7, CCND2, CD59, CD74, CDK6, CEBPA, CEBPB, CEBPD, CEBPE, CHD3, CHD7, CLOCK, COPS2, CREB1, CREBL2, CRY1, CTBP1, CTCF, DBP, DDX20, DDX21, DDX5, DNMT1, E2F2, E2F3, E2F5, EBF1, EED, ELK3, ELL2, EOMES, EP400, EPAS1, EPC1, ERCC3, ETS1, ETS2, EWSR1, FLI1, FOSL2, FOXK1, FOXN3, FOXO1, FOXO3, FOXP1, FUS, GAPDH, GATA2, GATA3, GATAD1, GMEB2, GTF2F1, GTF3C2, HDAC1, HECTD1, HHEX, HIF1A, HMG20A, HMGN1, HMGN3, HOXB2, HP1BP3, HSF2, ID2, ID3, IKZF1, IKZF2, IL1RN, ILK, IRF1, IRF4, IRF8, JARID2, JDP2, JMJD1C, JMJD6, JUNB, KDM1A, KDM2B, KDM3A, KHSRP, KLF1, KLF10, KLF11, KLF12, KLF4, KLF5, KLF7, L3MBTL2, LEF1, LEO1, LMNB1, LMO2, MAF, MAFG, MCM3, MCM7, MED1, MEF2A, MEF2C, MEN1, MEPCE, METTL14, METTL3, MGA, MORC2, MPHOSPH8, MRE11, MTA1, MTF1, MTOR, MXD1, MXD3, MXI1, MYBL1, MYC, MZF1, NBN, NCAPG, NCOA6, NCOR2, NFATC1, NFATC2, NFATC3, NFE2, NFIL3, NFKBIA, NKRF, NKX3-1, NONO, NPAT, NR2C1, OGT, PAK1IP1, PARP1, PATZ1, PBX1, PCF11, PHB2, PHF20, PHF21A, POLB, POLR2B, POLR2H, PPARG, PRDM4, PRMT1, PRPF4, PSIP1, PTBP1, RAD21, RBL2, RBM17, RBPJ, RFX1, RFX2, RFX5, RFX7, RORA, RPA1, RPA2, RUNX2, RUNX3, RUVBL1, RUVBL2, SAP30, SATB1, SET, SETX, SFMBT1, SFPQ, SIN3A, SIRT1, SKI, SMAD3, SMARCA2, SMARCA4, SMARCA5, SMARCC1, SMARCE1, SMC1A, SMC3, SND1, SNRNP70, SON, SP140, SP4, SPI1, SPIN1, SRPK1, SRPK2, SSRP1, STAT1, STAT4, STAT5B, SUPT16H, TAF1, TAF15, TAF3, TAL1, TARDBP, TBP, TBX21, TCF4, TCF7, TCOF1, TERF2, TET2, TFCP2, TFDP1, TFDP2, TGIF1, TGIF2, THAP11, THAP4, TOP2B, TRIM24, TRIM25, TRIM28, TRPS1, TRRAP, TSHZ1, TTF1, U2AF2, UBE2I, UBP1, UBTF, UHRF2, WDR5, WRNIP1, XBP1, ZBTB1, ZBTB16, ZBTB2, ZBTB20, ZBTB33, ZBTB4, ZBTB40, ZBTB5, ZBTB6, ZC3H8, ZFP64, ZFP82, ZFP90, ZHX2, ZMIZ1, ZMYND11, ZMYND8, ZNF12, ZNF124, ZNF134, ZNF146, ZNF17, ZNF175, ZNF18, ZNF195, ZNF202, ZNF211, ZNF212, ZNF217, ZNF224, ZNF263, ZNF264, ZNF266, ZNF281, ZNF282, ZNF3, ZNF317, ZNF331, ZNF337, ZNF33B, ZNF354A, ZNF362, ZNF37A, ZNF395, ZNF398, ZNF419, ZNF429, ZNF438, ZNF44, ZNF441, ZNF467, ZNF507, ZNF512, ZNF529, ZNF544, ZNF548, ZNF549, ZNF557, ZNF561, ZNF562, ZNF566, ZNF573, ZNF589, ZNF600, ZNF652, ZNF664, ZNF671, ZNF7, ZNF706, ZNF75A, ZNF764, ZNF766, ZNF789, ZNF8, ZNF805, ZNF83, ZNF84, ZNF875, ZNF92, ZSCAN29, ZZZ3

Column: Table_6.docx-0-TFs
Caption: a regulatory network between DETFs and prognostic DEIRGs was constructed ( Figure 4B ; **Supplementary Table 6**)  Click here for additional data file
Genes (11): BCL11B, CEBPE, KLF1, KLF10, MXI1, MYC, POLB, RUNX2, STAT1, TF, TFDP1

Column: Table_6.docx-0-DEIRGs
Caption: a regulatory network between DETFs and prognostic DEIRGs was constructed ( Figure 4B ; **Supplementary Table 6**)  Click here for additional data file
Genes (44): AZU1, CD1D, CD244, CD3D, CD3E, CD3G, CD74, CTSG, CTSS, CX3CR1, CYSLTR1, DEFA4, ELANE, FLT3LG, FURIN, FYN, GNLY, HCK, HLA-DMB, HLA-DPA1, HLA-DPB1, HLA-F, IL17RA, IL1R2, IL23A, IL32, IRF1, ISG20L2, ITGAL, JAK1, KLRK1, LCK, MPO, NFATC2, NFATC3, PRKCQ, PSME1, PTX3, RASGRP1, RIGI, RNASE3, TAP2, TMSB10, TNFRSF25

Column: Table_11.docx-0-id; fimmu-13-994295.nxml--DEIRGs
Caption: correlation between clinical features and DEIRGs in the prognostic model was further explored ( **Supplementary Material 11**)  Click here for additional data file
Genes (21): ADRB2, CD1D, CD74, CETP, DEFA4, ELANE, FYN, GNLY, HLA-DRA, IL16, IL17RA, IL1R2, LTB, MPO, PLXNC1, PSME1, TAP2, TFRC, THBS1, TNFRSF10B, TNFSF12

Column: Table_5.docx-0-ID
Caption: According to P value <0.01, 69 prognostic DEIRGs were obtained ( Figure 4A ; **Supplementary Table 5**)  Click here for additional data file
Genes (65): ADRB2, ARRB1, AZU1, CCL5, CCR3, CD1D, CD244, CD3D, CD3E, CD3G, CD74, CETP, CTSG, CTSS, CX3CR1, CYSLTR1, DEFA4, ELANE, FCGR3A, FLT3LG, FURIN, FYN, GNLY, HCK, HLA-DMA, HLA-DMB, HLA-DPA1, HLA-DPB1, HLA-DRA, HLA-F, ID1, IL16, IL17RA, IL1R2, IL23A, IL27RA, IL32, IL4R, IRF1, ISG20L2, ITGAL, JAK1, KLRK1, LCK, LTB, MPO, NFATC2, NFATC3, OPRL1, PAK1, PLXNC1, PRKCQ, PROK2, PSME1, PTX3, RASGRP1, RIGI, RNASE3, TAP2, TAPBPL, TFRC, THBS1, TMSB10, TNFRSF25, TNFSF12

Column: Table_3.csv--DEIRGs
Caption: we matched IRGs with DEGs and obtained 278 DEIRGs ( Figures 2B, D ; **Supplementary Table 3**)  The differential expression analysis of IRGs  Click here for additional data file
Genes (274): ACO1, ACVR1B, ACVR2A, ADM, ADRB2, AHNAK, AKT1, AKT3, ANXA6, APOBEC3A, APOBEC3C, APOBEC3F, APOBEC3G, AQP9, ARG2, ARRB1, AZU1, BACH2, BCL3, BLNK, BPI, BST2, C3AR1, CAMP, CANX, CARD11, CBLB, CCL5, CCR1, CCR3, CCR5, CCR6, CCR7, CCRL2, CD19, CD1C, CD1D, CD22, CD244, CD247, CD28, CD320, CD3D, CD3E, CD3G, CD4, CD40, CD72, CD74, CD79A, CD81, CD86, CD8A, CD8B, CDC42, CDK4, CETP, CHIT1, CKLF, CMTM5, CREB1, CRLF3, CSF1R, CSF2RA, CTSG, CTSS, CX3CR1, CXCL16, CXCR3, CXCR4, CXCR5, CXCR6, CYBB, CYLD, CYSLTR1, DCK, DEFA4, EED, ELANE, ELAVL1, ERAP1, ERAP2, FAM3C, FASLG, FCER1G, FCGR2B, FCGR3A, FGF13, FGR, FLT3, FLT3LG, FPR1, FURIN, FYN, GMFG, GNLY, GZMB, HCK, HCST, HDAC1, HGF, HLA-DMA, HLA-DMB, HLA-DOA, HLA-DOB, HLA-DPA1, HLA-DPB1, HLA-DQA1, HLA-DQB1, HLA-DRA, HLA-DRB1, HLA-DRB4, HLA-DRB5, HLA-F, HSP90AB1, HSPA1B, HSPA8, ICAM2, IDO1, IFIH1, IFNAR1, IFNGR1, IFNGR2, IL10RA, IL10RB, IL11RA, IL16, IL17RA, IL18R1, IL18RAP, IL1R1, IL1R2, IL1RAP, IL1RN, IL23A, IL27RA, IL2RB, IL32, IL4R, IL7R, ILK, INHBA, INHBB, IRF1, ISG15, ISG20, ISG20L2, ITGAL, ITK, JAK1, JAK2, KL, KLRC1, KLRC3, KLRD1, KLRK1, KRAS, LANCL1, LCK, LCN2, LCP2, LIMS1, LTB, LTB4R, LTBP3, LTF, MALT1, MAP3K14, MAPK14, MARCO, MIF, MMP9, MPO, MX1, NAMPT, NCR3, NEDD4, NEO1, NFATC1, NFATC2, NFATC3, NFKBIA, NFKBIE, NFKBIZ, NR1D2, NR2C1, OAS1, OASL, OLR1, OPRL1, ORM1, ORM2, OSM, PAK1, PDGFC, PDIA3, PF4, PF4V1, PGLYRP1, PGRMC2, PI3, PIK3R1, PLCG1, PLSCR1, PLXNB2, PLXNC1, PNOC, PPARG, PPBP, PPIA, PPP3CC, PRF1, PRKCA, PRKCQ, PROK2, PSMC4, PSMC5, PSMC6, PSME1, PSME2, PTGDR, PTGDS, PTGER4, PTX3, RABEP1, RASGRP1, RASGRP3, RETN, RFX5, RIGI, RNASE2, RNASE3, RORA, S100A10, S100A12, S100A8, S100P, S1PR1, SBDS, SEMA4A, SH2D1A, SH2D1B, SLC11A1, SLC40A1, SLPI, SOCS3, SORT1, SOS2, STAT1, TAP2, TAPBPL, TFRC, TGFA, TGFBR1, TGFBR3, THBS1, TLR1, TLR2, TLR4, TLR7, TLR8, TMSB10, TNFRSF10A, TNFRSF10B, TNFRSF25, TNFRSF9, TNFSF12, TNFSF13B, TRAF3, TXK, VAV2, VEGFB, ZAP70, ZYX
